Paper: PMC5896174 (part 1 of 6)
Source: Rummagene, which extracts columns of genes from supplementary tables. Genes are given as human symbols even where the study used another organism, and not in the table's order.

Column: mmc4.xlsx-Table_S4-Unnamed_1
Caption: See also Figure S2 and **Tables S4**  Table S4. Gene Sets, Related to Figures 1 and 2Gene sets show Human Genome Consortium annotated protein coding genes significantly up or downregulated following knockdown of the indicated genes by comparison with control cells, or addition of phorbol ester (PMA), in THP1 AML cells (P≤0.01, unpaired t-test and ≥mean two-fold increase or decrease in expression). Array data were extracted from Suzuki et al. (2009)
Genes (442): AAMDC, AARS1, ACACA, ACACB, ACKR2, ACSBG2, ACSS2, ACTA2, ACTL6A, ACTRT3, ACYP1, ADA, ADGRA2, ADIPOR2, AFG1L, AIG1, AK2, AK3, AKTIP, ALAD, ALDH6A1, ALDOC, ALG10, ALYREF, ANKZF1, ANP32B, AOAH, APOBEC3B, ARHGEF10, ARHGEF17, ARHGEF25, ARHGEF39, ATL1, ATP23, ATP5IF1, ATP6V1E2, ATPAF1, B3GALT4, BCKDHB, BCL11A, BCL11B, BCL9, BCORL1, BEX5, BLVRA, BORA, BRI3BP, BRICD5, BST1, BUD13, C12orf75, C4orf46, C9orf40, CABLES2, CACNA2D3, CACYBP, CASP1, CBX1, CBX4, CBX7, CCDC136, CCL28, CCNB2, CCNE1, CCR2, CD19, CD38, CD70, CDA, CDCA4, CDCA7L, CDCA8, CDK2, CDKN2C, CDKN2D, CDT1, CENPA, CENPH, CENPL, CENPN, CENPO, CENPP, CENPT, CEP72, CHAF1A, CHTF18, CKS1B, CLEC3B, CLTCL1, CNTNAP3, COL8A2, CPM, CPOX, CRABP1, CRACR2B, CREB3L4, CRIP1, CSPG5, CTDSPL, CTPS2, CXCR2, CXCR4, CYP2J2, DCAF12, DCLRE1B, DDB2, DENND1A, DEPDC5, DEPTOR, DERA, DERL3, DIPK1B, DNAJC9, DPYSL4, DRC4, DROSHA, DSN1, DUT, DZANK1, ECH1, EGLN1, EHBP1, EME1, ENHO, ENOSF1, EPHX2, ERCC6L, ETS2, EVI5, EXOSC8, EZR, FAAP24, FAM124B, FANCD2, FANCI, FBLN1, FBXO4, FCGR2A, FEN1, FGFR3, FIRRM, FOXE1, FPR2, FZD2, GAREM2, GEMIN2, GFI1, GGA2, GJC1, GNA14, GNG4, GPD1L, GPR18, GPR63, GPRASP3, GPX7, GSTM3, GTSF1, H1-10, H2AJ, H2AZ1, HAL, HAUS8, HCK, HDAC6, HENMT1, HEYL, HIRIP3, HIVEP2, HK3, HNRNPA1, HOXA10, HPS4, HSD11B1, HYAL3, HYI, HYLS1, IDH1, IFT25, IFT88, IGF1R, IGSF3, IL23A, IMPA2, IMPDH2, ING5, INPP5A, IRF8, IRX5, ITGA2B, ITGB3BP, ITPR3, JADE2, KCNS1, KIAA1328, KIF17, KIF20A, KIF24, KIF2C, KIF4A, KIRREL2, KLC1, KLF11, KLK1, KYAT3, LAMP5, LCLAT1, LDHD, LGALS12, LIN7A, LMBR1, LMTK3, LRP5, LRR1, LSM5, LST1, MAGEB2, MAP4K1, MARCHF2, MCM3, MCM7, MED30, MEIOB, METTL21A, METTL27, MIS18A, MKI67, MMAB, MMP25, MOCOS, MORC4, MRPL16, MSH5, MSRB2, MT3, MTA3, MXD3, MXI1, MYADM, MYLIP, MYO18A, MYORG, NAAA, NAPSA, NCALD, NCAPD3, NDC1, NIPAL3, NKX3-2, NME4, NMT2, NOD1, NOD2, NOLC1, NSD2, NSMCE4A, NTNG2, NUDT6, NUDT8, NUP210, NUP37, NUP43, OCRL, ODAD3, ODF2, OIP5, OLIG1, OXCT2, P2RY2, PACSIN3, PAQR4, PAQR8, PARP2, PASK, PATZ1, PAXIP1, PCNA, PDLIM1, PDZD7, PEX11A, PGM1, PHF12, PHKA2, PHLPP1, PHYH, PIWIL4, PKP4, PLAAT4, PLAGL2, PLEKHG3, PLEKHH3, POLE2, PPA2, PPIH, PPP1R27, PPP2R3B, PRDM8, PREX1, PRICKLE1, PRIM2, PRKAG2, PRKCQ, PRRX2, PRSS16, PRSS57, PRTN3, PSTPIP2, PTPRF, PXMP2, QNG1, RAB33A, RAD1, RAD51C, RAD54L, RANBP1, RASSF2, RBBP7, RCC1, RCCD1, RCOR2, RECQL4, RFC3, RFC4, RFC5, RFFL, RGMA, RIMKLA, RMI2, RNF157, RNLS, RPA1, RPA3, RUSC1, S100PBP, SAAL1, SAC3D1, SAPCD2, SARM1, SCAMP5, SCMH1, SEMA4A, SEMA6D, SESN3, SFI1, SFMBT1, SFRP1, SFTPD, SIGIRR, SIGLEC12, SIRAL2, SIRPB1, SKA1, SKA3, SKIDA1, SLAIN1, SLBP, SLC25A35, SLC25A37, SLC27A2, SLC2A5, SLC2A9, SLC51A, SLC7A2, SMARCC2, SNX5, SORD, SOX18, SPAG4, SPAG5, SPATA33, SPIB, SPIN4, SREBF1, SRGN, ST7, STMN1, STPG1, STXBP6, SYNGR1, TACC3, TADA2A, TCEAL3, TCFL5, TEDC1, TESMIN, TET1, TFAP2E, TFDP1, TFIP11, TGM4, TGM5, THBS4, TIFA, TIMELESS, TIPIN, TLCD1, TLE1, TMEM106C, TMEM116, TMEM18, TMEM9, TNFSF13B, TOP1MT, TPX2, TRIM25, TRIM45, TRIP13, TTF2, TUFT1, TWIST1, TYMS, UBE2T, UHRF1, UNG, VMA22, WDFY2, WDR54, WDR76, WDR91, WLS, XRCC3, ZBTB5, ZC3H12B, ZCCHC17, ZDHHC11, ZDHHC19, ZNF181, ZNF239, ZNF266, ZNF274, ZNF280D, ZNF337, ZNF395, ZNF442, ZNF473, ZNF519, ZNF530, ZNF544, ZNF823, ZNF93, ZSCAN31, ZWINT

Column: mmc4.xlsx-Table_S4-Unnamed_3
Genes (286): ABTB2, ADD2, ADK, AFF2, AIG1, AK3, ANKRD36B, ARHGEF39, ARL3, ARTN, AZU1, BBS1, BCL2, BEX5, BIK, BLM, BMP4, BMP8B, BNIP3, BPNT2, BSPRY, BTBD1, C11orf71, C18orf54, C21orf58, C4orf46, CA2, CACNA1E, CACNA2D3, CACYBP, CAMKV, CAT, CBY1, CCDC50, CCL23, CCNA1, CCNDBP1, CCNO, CD38, CD70, CD82, CDC14A, CDC42EP3, CDIN1, CDK14, CDK20, CDKN2C, CDS1, CEP128, CEP152, CEP162, CEP70, CFAP298, CILK1, CLDND2, CLEC11A, CLMB, CNR1, COL23A1, COQ8A, CPS1, CSTF3, CTNNBIP1, CTXN1, CXCR2, CXCR4, CYB5R3, CYP46A1, DCK, DEFA4, DEFB1, DEPDC1B, DIXDC1, DNAI3, DNAJC22, DNPH1, DZANK1, EAF2, ECT2, EID1, EIF2S2, EME1, EPOR, ERLIN1, FAM107B, FAM117A, FAM184A, FAM234A, FBP1, FBXO16, FIGNL1, FKBP14, FLNA, FUT4, GABPB2, GAS6, GCAT, GLDC, GPM6B, GPR160, H1-2, H2AC18, H2AC20, H2AC21, H2AC6, H2AC8, H2AJ, H2BC11, H2BC5, H3C10, H3C3, H4C8, HAUS7, HEYL, HIVEP2, HNF4G, HOXA5, HSPA4L, IFT38, IFT57, IFT74, IGFBP7, IP6K2, IRAG2, IRAK1BP1, IRF8, IRX3, IRX5, JADE3, KBTBD11, KIFBP, KITLG, KPNA6, LAMP5, LANCL1, LMO4, LPAR4, LRRC3B, LTC4S, LZTFL1, MACIR, MAFG, MCCC2, MCM7, MCOLN2, MEF2D, MESP1, MIF4GD, MLC1, MMACHC, MNS1, MOK, MPO, MRPL53, MS4A3, MS4A6A, MSRB3, MTBP, MTURN, MUC1, MYC, MYCBP, MYO10, NAP1L1, NAP1L3, NAPSA, NCALD, NCK2, NDUFAF3, NEIL3, NEK2, NEK3, NPAS1, NREP, NSD2, NUBP1, NUCB2, NUP62CL, OFD1, ONECUT2, OSBP2, OSBPL5, OSR2, OTULINL, OVOL2, OXCT2, P2RY8, PAQR8, PCBD1, PCLAF, PDCD4, PDE7B, PDLIM1, PENK, PHLPP1, PIM2, PIWIL4, PLAU, PLTP, POU4F1, PPP1R27, PRG2, PRRG4, PRSS12, PRTN3, PTPRN2, RAD51C, RADX, RCCD1, RET, RFX8, RMI2, RNASE3, RNF24, RPP25L, RTL8A, RUBCNL, S1PR3, SCML2, SDHAF3, SEL1L3, SEMA3A, SERPINB2, SERPINI2, SFR1, SFXN2, SIGMAR1, SIMC1, SLAIN1, SLC11A1, SLC15A2, SLC16A9, SLC25A10, SLC25A26, SLC27A2, SLC2A1, SLC35A2, SLC35F1, SLC44A1, SLC46A3, SLC51A, SLPI, SORL1, SPIN4, SPN, SRI, SSX2IP, ST3GAL3, STAR, STING1, STK32C, STMN3, TAF9B, TASL, TASP1, TDRD7, TGM5, THAP10, THBS4, THEM6, TIFA, TJP2, TLE1, TMEM59, TMOD1, TMSB15B, TNFSF10, TPD52, TRIM37, TWIST1, UCP2, UGT3A2, USP48, VIT, WDR33, WDR49, WWOX, YWHAE, ZDHHC11, ZFR, ZMYND12, ZNF239, ZNF519, ZNF670, ZNF706, ZSCAN31

Column: mmc4.xlsx-Table_S4-Unnamed_4
Genes (375): ABHD2, ABHD6, ACOX2, ADAP2, ADCY3, ADCY4, ADCY7, ADGRE1, ADGRE2, ADORA2A, ADORA2B, ADORA3, AGPAT4, AGRP, AIF1, AKIRIN2, AKNA, ALOX5, ALOX5AP, ANKRD22, ANKRD33, ANKRD46, ANXA1, ANXA2, AOC1, AP1S2, APBB1IP, APOC1, APOE, ARAP3, ARHGAP12, ARHGAP18, ASB1, ATG16L1, ATOSB, ATP1B1, ATP2B3, ATP6V0D1, BAMBI, BCAR3, BCL6, BLVRB, BRMS1L, BTG2, C3AR1, C5AR1, CACNA2D4, CALHM2, CAMK1, CARD19, CCL5, CCL8, CCND1, CCPG1, CCR1, CD109, CD14, CD300A, CD300C, CD36, CD44, CD46, CD52, CD53, CD55, CD68, CD83, CD86, CDH23, CEBPE, CEMIP2, CFAP46, CHST13, CHSY3, CIDEB, CLEC5A, CLIP2, CLSTN2, CMIP, CMTM1, CMTM3, CMYA5, CNIH3, COL21A1, COL22A1, COL6A1, CPD, CR1, CRYBB1, CSF1R, CTSB, CTSL, CX3CR1, CXCL16, CYBB, CYFIP1, CYP1B1, CYTH1, DAB2, DCUN1D3, DENND6B, DHDH, DIPK2A, DOCK10, DOK2, DSE, DUSP4, DUSP5, DYNLT3, DYSF, ECM1, EEPD1, EFNA4, EGR1, ELL2, ENC1, EOMES, ERMP1, FADS3, FAM110B, FAM20C, FAM234B, FBXO32, FBXO6, FCER1G, FDX2, FGR, FHL1, FILIP1L, FLRT2, FMNL2, FNIP2, FOS, FPR1, FPR2, FSCN1, FTH1, GAB3, GABRE, GALM, GALNT12, GAREM1, GATA2, GBP2, GDF15, GIMAP8, GLIPR2, GLS, GPR34, GPR84, GSDME, HBEGF, HCST, HEXB, HIPK2, HK1, HK2, HLA-E, HMOX1, HP, HS3ST3A1, HSD3B7, IDS, IER3, IFI30, IFNAR2, IFNGR1, IFNGR2, IGF2R, IGFLR1, IL18R1, IL18RAP, IL2RB, IL4R, IPCEF1, IQGAP2, ITGAL, ITGAM, ITGB2, ITGB5, ITGB7, ITPRIP, JAZF1, JUN, KCNMB1, KCNN4, KMO, KREMEN1, KRT17, LFNG, LGALS3BP, LHFPL2, LIMK1, LMNA, LRRC17, LRRC3, LST1, LY6E, MAF, MAFB, MAMLD1, MAP2K1, MAP2K3, MAPK13, MAPKAP1, MAST3, MCEMP1, MEFV, MELTF, MERTK, METRNL, METTL9, MFSD6, MGAT4A, MITF, MTSS1, MYL9, MYO5A, NAMPT, NCR3, NEK6, NFE2, NFKBIA, NIBAN2, NKG7, NLRP12, NME8, NOD2, NOTCH1, NQO1, NRP1, OLIG1, OLIG2, OSBPL11, OVGP1, PAG1, PALLD, PANX1, PAPSS1, PAPSS2, PCED1B, PCNX1, PCOLCE2, PCSK5, PCSK6, PDE1B, PDE4D, PDGFRL, PDLIM7, PELI1, PGBD5, PHLDA1, PHTF2, PILRA, PIM1, PLAUR, PLD3, PLEKHO1, PLEKHO2, PLXND1, PMP22, PPARG, PPARGC1A, PPP1R18, PRDM1, PRNP, PSAP, PTGDS, PTGS1, PTPRE, PTPRG, PTPRO, PXN, PYROXD2, RAB11FIP1, RAB20, RAB31, RAPGEF1, RBM47, RBMS1, RESF1, RGL1, RGS18, RGS19, RHBDF1, RHBDF2, RHOC, RHPN2, RIN2, RIT1, RNF130, RNF149, RPS6KA2, RSPO1, S100A11, S100A4, S100A8, S100A9, SDC2, SDS, SECISBP2L, SEPTIN3, SERTAD1, SESN1, SETBP1, SGK1, SH2D2A, SH3BGRL3, SH3PXD2A, SH3TC1, SIPA1L1, SLAMF8, SLC15A3, SLC20A1, SLC26A11, SLC29A3, SLC2A3, SLC36A1, SLC37A2, SLC44A2, SLC45A3, SLC7A2, SLC7A7, SLC9A1, SLITRK4, SNAI3, SNTB1, SORT1, SPOCK1, SPRING1, SPRY2, SQSTM1, SSC4D, SSH1, STK17B, STXBP5, TBC1D10C, TBC1D2, TBXAS1, TESC, TGFBI, TGFBR2, TGM2, THBD, TLR4, TLR6, TMC8, TMEM64, TMEM87B, TMTC1, TNF, TNFRSF12A, TNFRSF1B, TNFSF14, TNNT1, TP53BP2, TP53I3, TPST1, TPST2, TREM2, TRIB1, TRPS1, TYROBP, ULBP2, UPP1, UST, VCAN, VIM, VWA5A, WLS, XAGE1A, ZBTB46, ZFP2, ZFP36, ZNF280A

Column: mmc4.xlsx-Table_S4-Unnamed_5
Genes (155): ACAP1, ACP3, ADCY6, APBB3, ARHGAP18, ARTN, ASPHD1, B3GNT5, B3GNT8, BBS1, BCR, BEGAIN, BRWD1, C11orf68, C11orf71, C12orf43, C12orf76, C6orf120, CASP3, CCDC88B, CCL23, CDIP1, CDIPT, CLPTM1L, CMYA5, CNR1, CRTC1, CTBP1, CTSF, DCAF12L1, DEFA4, DEPP1, DNAJC1, DNAJC22, DNM1, DPP7, DUSP8, EGFL7, EHMT2, EMC10, EPHB1, FAM241B, FERMT3, FLNA, FLVCR2, FOXD1, FOXD4, FYB1, GALNT4, GLI4, GNB1, GNG7, GPBP1L1, HSBP1, IGIP, IL1RAP, JAG2, KIFC3, LCP2, LIPA, LTC4S, LUC7L3, LZTS2, MAP3K11, MED12, MINPP1, MKNK2, MLXIPL, MT1A, MT2A, MTHFD1, MTURN, MYH10, MYL9, MYO1F, MYOZ1, NCEH1, NFIC, NFKB2, NLRX1, NME8, NMT2, NPM2, NT5E, OFD1, OLIG1, ORAI3, OSR2, PALLD, PCOLCE2, PDHA1, PEX11A, PIN4, PKN2, PLEKHA4, PLPP7, PLXNB1, POU4F1, PPP6R1, PSEN2, PTPN22, PTPRE, PYCR1, PYGL, PYGO2, RAB26, RAB3C, RAB40C, RECQL5, RFX2, RHBDL1, RHOB, RNF166, RNF19B, RPL14, RTN3, SART3, SEMA4B, SEPSECS, SERPINI1, SLC35D2, SLITRK5, SMIM11, SNRNP35, SPG7, SRSF7, SSBP3, STMN3, SUCNR1, SYNGR1, TAPT1, TCEA2, TERF1, TET1, TGFBI, TMEM161A, TMEM63A, TNIP2, TPD52L1, TPTE2, TRIM56, TRMT44, TSPAN31, TSPYL5, TTYH3, UBE2D3, VCX, VILL, VIT, YPEL3, ZBTB34, ZC3H12B, ZER1, ZNF385A, ZNF585A

Column: mmc4.xlsx-Table_S4-Unnamed_6
Genes (147): ABCB10, ABCC4, ACOX2, ADAP2, AHNAK, ALDH7A1, ANG, ANKRD36, ANKRD46, ANKS6, ANXA2, ARHGAP45, ARRDC4, ASGR2, BAG4, BCL11A, BCLAF1, BRCA1, BRI3BP, BRMS1L, C12orf75, CABLES1, CAMK2D, CBR3, CCDC137, CD44, CD53, CD86, CDK5RAP3, CGAS, CHST13, CKAP5, CLEC12A, CLEC5A, CRCP, CRTAP, CTNNAL1, CXCR4, CYSLTR1, DCAF11, DENND1B, DENND5A, DHX40, DHX9, DPP7, DUSP4, ERO1A, ETV5, FCRLA, FCRLB, FSTL1, GALM, GALNT12, GALR2, GAREM1, GCNT2, GLIPR1, GPR183, GPR84, GRB2, HELB, HGSNAT, HK2, HLA-DMA, HMBS, HNMT, HSH2D, ICAM2, IGSF3, IGSF6, IL1RN, IL6R, IQGAP2, ITGAM, ITGB5, ITPKA, ITPRIPL2, KCTD12, KYAT1, LHFPL2, LPL, LPXN, LRRC8C, LY75, LY86, LY96, LYZ, MALT1, MCUB, MPZL1, NCAPH2, NEK7, NFAT5, NIBAN2, NID1, NUP37, OSBPL11, OTX1, PAK2, PAPSS1, PHTF2, PIK3C2A, PLAU, PLAUR, PLEKHO1, PRMT2, PRNP, PROCR, PRSS12, PXYLP1, RAD21, RASSF1, RBM12, RBM47, RCC1L, RNASE6, RNF11, RNF135, RTL3, SAMHD1, SBNO1, SEC22C, SGK1, SLC2A3, SLC39A9, SLC7A2, SPTBN1, ST8SIA5, STAMBPL1, STK16, TAF5L, TMEM243, TMEM52B, TMEM64, TMOD3, TOP1MT, TOR2A, TPM4, TPST2, TUBB6, TUBG1, UPP1, VIM, WLS, WWOX, YWHAE, ZNF641

Column: mmc4.xlsx-Table_S4-Unnamed_7
Genes (167): ABCB4, ABCF2, ACKR4, ADCY6, ADGRE2, ADI1, ADSS1, AP1G2, ARAP3, ARHGAP18, ASF1B, ATG5, ATL1, ATP5IF1, ATP6V1C1, BEGAIN, BIRC5, C2CD2, CA11, CAMSAP2, CCDC102A, CCND1, CD300A, CDIPT, CDKN1A, CMTM3, CMTM6, CMTM7, CNKSR3, CNRIP1, COMMD10, CRTAP, CSTF2T, CTDSPL, CYBRD1, CYFIP1, CYP1B1, CYP2S1, DAB2, DCBLD1, DENND2D, DESI2, DNAJC22, DSC2, EBAG9, EI24, ELAPOR2, EOMES, EPAS1, EPHB1, ERMAP, FADS3, FAM120C, FAM20C, FBXO6, FERMT3, FHL2, FHL3, FLNA, FLOT1, FNTB, FOXO1, GBE1, GET1, GLB1, GLDC, GOT2, GPAM, GSPT2, HES4, HPSE, HSPA9, ICAM2, ICOSLG, IL12RB2, IL1B, ITPKA, JAZF1, KIF13B, KLF12, KLHL23, LEPROT, LRRC17, LSM10, MAGED1, MANEA, MARCKSL1, MARVELD1, MCOLN3, MED20, MICB, MKNK2, MOCOS, MRPS35, MYL9, MYOZ1, NAGPA, NAP1L5, NEDD4L, NINJ1, NKIRAS1, NKX2-2, NPTX1, NQO1, NRGN, NT5E, PAPSS2, PARVB, PATJ, PCGF2, PDCD11, PDSS1, PEF1, PERP, PHB1, PIK3CB, PON2, PPP1R14C, PRC1, PRPSAP2, PRXL2C, PTMS, PYROXD2, RAB13, RAB22A, RAB8A, RAN, RDH11, RIPK3, ROBO3, RTL8A, S100A11, SDE2, SERPINH1, SERPINI1, SGPP1, SH2D4A, SNAP25, SNRPD1, SP1, SPATA2, SPR, ST6GAL1, SUB1, SUCNR1, TAGLN2, TGFBI, TMEM121B, TMEM185B, TMEM41B, TMEM59, TOMM70, TP53I3, TPBG, TPD52L1, TREM2, TXNDC5, TXNIP, VASP, VEZF1, VIPAS39, VPS54, VRK2, ZCCHC17, ZNF395, ZNF518B, ZNF616

Column: mmc4.xlsx-Table_S4-Unnamed_8
Genes (89): ADRB2, AIF1, AK9, AKR1C3, AMN1, ANG, ARL4A, ARTN, ASMTL, BRMS1L, CCDC171, CCL23, CD209, CD82, CD84, CDKN2D, CLEC12A, CLSTN2, CNR1, CREB3L3, CTNNBIP1, CXCR4, DCANP1, DENND1B, DNAJC5B, DNM3, EBF3, EPS8L1, EVI5L, FAAP20, FEZ1, FILIP1L, GPR183, H3C4, HLA-DMA, HSD11B1L, IGSF6, IL17D, KHDRBS3, LAMP5, LRRC23, LRRC8C, LY86, MAGIX, MARCO, MCUB, MLC1, MS4A2, MS4A6A, MYO1G, NEIL2, NKD2, NOD2, NRBP2, NRG4, ONECUT2, PBX4, PDGFD, PDZD7, PHACTR1, PHF7, PIWIL4, PLAC8, PLAU, PPP1R13B, REEP6, RFESD, RFX8, RNF11, SEC22C, SEC61A2, SEPTIN3, SERPINB2, SLC25A35, SLC27A1, SLC41A3, SLCO3A1, SP4, SPRING1, STARD5, SVBP, SYT11, THBS4, TMEM187, TMEM53, TOP1MT, TSGA10, ZMYND10, ZNF775

Column: mmc4.xlsx-Table_S4-Unnamed_9
Genes (153): A4GALT, AAK1, ABCB4, ABTB1, ACOX2, ACSL4, ACTG1, ADAM10, ANKEF1, ANOS1, ANXA2, APBB3, ARID5B, ATG13, ATP23, ATP6V1C2, ATP7A, AZIN1, BBS7, BICDL1, BLOC1S6, BMP8B, BTRC, C1orf198, C1orf54, CATSPER1, CCL23, CCND1, CCR2, CD244, CD300C, CD36, CD53, CDC42EP3, CDK20, CDS1, CHCHD10, CILK1, CNR1, COL15A1, COQ10B, CORO1C, CPSF2, CSF1R, CTSS, CXCL16, CYSLTR1, DHRS9, DICER1, DLAT, DPH2, DUSP3, DZANK1, EFCAB14, EPAS1, FAM241B, FBXO15, FNBP1, FOS, FTH1, GLIPR1, GLRX, GOLM2, GPNMB, GPR18, HSD11B1, IGSF6, IL1RAP, IL1RN, IL6R, INSIG2, IRF8, IRF9, ITGAM, KCNMB1, KCTD17, KCTD3, LGALS3, LY86, LYPLA2, MAFB, MCOLN2, MED28, MEF2D, MFSD6, MICAL1, MILR1, MOB3A, MS4A6A, MTMR11, MVP, MYOZ1, NAPSA, NCALD, NKIRAS1, NQO1, NT5E, PAQR3, PCYOX1, PDCD2, PDE7A, PECAM1, PIP4K2C, PKIB, PLA2G4C, PLEKHA2, PLEKHH1, POU2F2, PRDM1, PSMB9, PTGER4, RECK, RIPK3, RNF19B, ROCK1, RPS6KA4, RUBCNL, S100A10, SASH1, SC5D, SCARB2, SCPEP1, SDC2, SEMA3A, SEMA6A, SERPINB2, SERPINI1, SERPINI2, SETBP1, SGPP1, SLC15A3, SLC2A3, SLC4A7, SMAD3, SMAD5, SOX5, SPTSSA, STYX, TAPBPL, TASL, TFAM, TIFA, TMEM123, TMT1B, TNFSF13B, TRIM5, WASHC5, WDR49, WDR91, XYLT1, YAF2, YES1, ZFP36

Column: mmc4.xlsx-Table_S4-Unnamed_10
Genes (59): ACTA2, ADA, AFF2, AK2, ALDH1A1, ALDH7A1, ANKRD46, ANKRD55, BRMS1L, CALHM6, CDA, CEBPE, CIB3, CLEC12A, CNN3, CSTF3, DEFA4, EBF3, EFHD1, EFNB2, ELMOD2, ENC1, FAM110B, FGR, H3C8, INPP5A, KHDRBS3, LGMN, LRIG1, LYG2, MGLL, MT2A, MYO19, NCKAP1, NNMT, NUP37, OSBP2, P3H3, PRAM1, RAPGEF4, RGCC, S100A9, SEPTIN3, SESN3, SLC17A9, SLC35F1, SLC36A1, SLC51A, SORCS2, SPRY1, STEAP3, SUSD3, TLE3, TMEM64, UNKL, VCX, VSIG4, ZBTB16, ZBTB47

Column: mmc4.xlsx-Table_S4-Unnamed_11
Genes (121): ABCF2, ANG, AP5B1, ARHGDIA, ASRGL1, ATAD5, BICD1, BMP8A, BMP8B, BTG1, CCL2, CCL20, CCL3L3, CCR2, CD1D, CD36, CDC25A, CDC34, CDS1, CHAF1A, CKAP4, CLPTM1, CMYA5, COLGALT1, CRTAP, CSGALNACT2, CSNK1G1, CSTA, CXCL16, CXCL8, CXCR4, DCBLD1, DEFB1, ELL2, EOMES, ETS1, ETV4, FILIP1L, GAS6, HBEGF, HP, HRH1, HSD11B1, HSPA5, IDH1, IGF1R, IL17RA, IL1B, IL1RN, IPCEF1, IQGAP2, KBTBD11, KCTD12, KITLG, LARS1, LONRF3, LPAR1, LPL, MAPK14, MARCKS, MCEMP1, MCOLN3, METTL21A, MNDA, MS4A3, MSC, MTARC1, NEIL3, NFIC, NFKBIZ, NIBAN1, NME8, NT5E, OGFRL1, OSBP2, PALLD, PCOLCE2, PDE4D, PDE7B, PGAP4, PI4K2A, PKMYT1, PLIN2, PPARG, PPP1R14C, PRICKLE1, RFLNB, RGS18, RRBP1, RRS1, RSPO1, S1PR3, SASH1, SDC4, SEMA3A, SERPINB2, SFRP1, SH3GL1, SIRPD, SLC1A3, SLC22A4, SLC38A12, SLC7A7, SLPI, SRPK2, ST14, ST3GAL6, STOX2, STX11, TBC1D2, THBD, TMEM121B, TMEM45A, TNFRSF10B, TRHDE, TRIB1, TTLL4, VCX, VIT, WLS, ZHX2

Column: mmc4.xlsx-Table_S4-Unnamed_12
Genes (132): ABCC6, ADCY4, ADGRE2, ADGRG5, AMOT, ANKRD46, AOC1, ARMH1, ASGR2, ATP8B3, AXL, BIK, BTBD7, C1QTNF6, CAB39L, CALML4, CARD10, CCDC24, CCL23, CD109, CD19, CD44, CDK5R1, CEP70, CHST12, CIB3, CLBA1, CLEC3B, COL9A2, CRYBB1, CST7, CXCR3, CYSLTR1, DENND6B, DEPP1, DEPTOR, DLL1, DNAJC18, DNAJC5B, DUSP4, EFEMP2, EPAS1, FADS3, FAR2, FCER1G, FES, FHL3, GCNT1, GDF11, GHRL, GNG7, GPA33, GPC2, GPR162, GPR183, GRIN3B, HLA-DRA, HOXA10, IDUA, IFI30, IRAG2, ITGB1BP2, ITM2C, KCNN4, KLHL20, KLHL30, KYNU, LDHD, LGALS3, LGALS3BP, LMTK3, LPAR5, LTC4S, MC1R, MSI2, MUC1, MXD4, MYO1G, MYOF, NKD2, NOXA1, NPAS1, NQO1, NUP37, ONECUT2, PACSIN1, PALM, PARP10, PARVG, PDLIM1, PFKFB4, PHLDB1, PHLDB3, PLAAT4, PRKCQ, PRR5L, PTEN, RAB6B, RFX2, RGS9BP, ROPN1L, S100A4, SEL1L3, SEMA6A, SH3PXD2A, SLC27A3, SLC39A10, SNAI3, SSBP2, STING1, SUSD3, SYNPO2, TASP1, TBXA2R, TEAD3, TENT5C, TGFB3, TGM2, TGM5, TLN1, TMEM37, TNNT1, TPM2, TRIM46, TSC22D1, TSPAN31, TSPAN32, UNC79, ZBTB46, ZDHHC19, ZNF467, ZNF69

Column: mmc4.xlsx-Table_S4-Unnamed_13
Genes (93): ACKR4, ACTR6, ANKRD36B, BANK1, BMP4, CACNA2D3, CAMSAP2, CANX, CCL23, CDCA4, CEBPG, CNR1, CYSLTR1, DEFA4, DHRS9, EAF2, FAM117B, FBXO16, GALNT11, GMFB, GPM6B, GPR160, GPR18, IGSF6, IRAG2, JAZF1, KBTBD11, KCTD12, KLHL3, LEPROTL1, LMO4, MAGOHB, MCOLN2, MNS1, MS4A3, MS4A6A, MTURN, MXI1, MYC, NAA16, NCALD, NDUFAF3, NEK1, NEMF, NKIRAS1, NLK, NME8, NMNAT3, NPAS1, NR1D2, OFD1, PAK2, PDCD4, PHACTR1, PKIB, PTGFRN, RAP1A, RASAL2, RET, ROCK1, RPL15, SAMSN1, SERF1A, SERF1B, SERPINB2, SERPINI2, SET, SMYD2, SORL1, SPRYD3, SRD5A3, SS18, ST6GAL1, STAG2, STAU2, SWAP70, SYNPO2, TAPT1, TASP1, TBC1D23, TERF1, TGM5, TIFA, TRAPPC6B, TUSC2, UBASH3B, UBL3, UGCG, UGT3A2, VAMP4, WDFY2, WDR33, WDR49

Column: mmc4.xlsx-Table_S4-Unnamed_14
Genes (32): ADAMTSL5, ANXA2, CABLES1, CEBPE, CMYA5, ENC1, FADS3, FYCO1, HSD11B1, KCNN4, LONRF1, MAFB, NOD2, NR1H3, NUP37, OSBPL11, OSGIN1, PANX2, PHTF2, PLAUR, PNPLA1, RAB3IL1, RSPO1, SEC22C, SLC7A10, SNN, SOX18, TEAD3, TGFBR1, THBD, TMEM138, TMEM64

Column: mmc4.xlsx-Table_S4-Unnamed_15
Genes (76): ABCB4, ACOX2, ALOX5AP, ANXA1, ARID5B, ATP6V1C2, ATP7A, BICDL1, BMPR2, BTG2, CCL20, CD36, CD68, CDS1, CDS2, CEBPD, CLDND1, CSRP1, CXCL16, CXCR2, CYP1B1, DAG1, DNAJC22, DNASE2, DTL, EI24, ELL2, EOMES, EPAS1, EPHB1, FOXO1, FTH1, GAS7, GLIPR2, HMOX1, HYDIN, IL1B, IL27RA, KATNAL1, KATNBL1, LIMS1, MCOLN3, MKI67, MMD, MSC, MYH9, MYOZ1, NFIC, NMD3, NQO1, OSGIN1, PALLD, PCED1B, PPP1R11, PPP1R14C, PRDM1, RAB31, RASA3, RBM47, RGS16, SCARB2, SEMA3A, SFMBT2, SIRPA, SLC11A1, SLC15A3, SLC30A5, SMARCC2, SORT1, SUCNR1, TNFRSF14, TNFRSF21, TPM1, VCL, WDFY3, ZDHHC3

Column: mmc4.xlsx-Table_S4-Unnamed_16
Genes (22): ADGRA3, ANKLE1, ANKRD46, ARTN, BCL11A, BRMS1L, CHPF, CXCR4, DEPTOR, EBF3, F3, FARSA, GALR2, HSH2D, NUP37, RAB18, SEC22C, TEX15, THBS4, TMEM64, TOP1MT, ZBTB16

Column: mmc4.xlsx-Table_S4-Unnamed_17
Genes (34): ACOX2, AMMECR1, ATP7A, BRWD1, CCL2, CCL20, CCL3L3, CCND1, CD36, CDS1, ELL2, GPR137B, HGD, HIPK2, HMOX1, IL1B, KLHL2, MDK, MORF4L1, MSC, NCF1, NME8, OSGIN1, PALLD, PAQR6, PIP5K1C, PRDM1, SFMBT2, SLC25A34, SUCNR1, VAMP3, WNK4, ZC3H11A, ZSCAN26

Column: mmc4.xlsx-Table_S4-Unnamed_18
Genes (13): ANKRD46, BRMS1L, CTXN1, EBF3, FARSA, IDH3G, MS4A6A, NUP37, PNMA6A, SEC22C, STEAP3, TMEM64, TOP1MT

Column: mmc4.xlsx-Table_S4-Unnamed_19
Genes (74): ABTB1, ACKR4, ACOX2, ACP3, ADCY6, ALOX5, ALOX5AP, ARHGAP18, ARHGEF3, ARID5B, ARSD, ASIC1, ATAD5, B3GNT5, CCL2, CCL20, CD36, CLEC3B, CPEB3, CPVL, CSF3R, CXCL16, CYBB, CYP1B1, DISC1, EOMES, EPAS1, EPHB1, EVI2A, FAM241B, FCER1G, FGR, FOXJ3, FTH1, GAS7, GPNMB, HIPK2, HMOX1, HP, IL1B, IQGAP2, ITGAM, JAZF1, MAFB, MAP3K5, MFGE8, MLXIPL, MOV10, MVP, MYOZ1, NCF2, NME8, NMT2, NPM2, NRGN, NT5E, PRDM1, PTPRE, PYGL, PYROXD2, RAB5C, RCN1, SEMA3A, SLC38A7, SLC7A7, ST14, SUCNR1, SYNJ2BP, TERF1, TIMP2, TP53I3, UHMK1, YPEL3, ZBTB4

Column: mmc4.xlsx-Table_S4-Unnamed_20
Genes (78): AAK1, ACSL3, AHCTF1, AIDA, ANKRD36, ANKRD36B, ANKRD55, ARL4A, ASB3, ATP13A3, BRCA1, BRD10, CCNT1, CD38, CDV3, CEPT1, CGAS, CHPF, CLEC12A, CRCP, CXCR4, DCAF11, DGKG, DNM1, EBF3, FBXW7, GDF11, GLO1, GNAT2, GPR183, HACD3, HBS1L, HELB, HSPD1, IKBIP, IQCK, ITPRIPL2, KHDRBS3, LAMP5, LARP1B, MDM2, MINAR1, MLC1, NETO2, NFAT5, NR2C2, NUP37, NUS1, OTX1, PAK2, PLAU, PPFIBP1, PPP4R3A, PRMT2, PTPRC, RBAK, RBBP8, RNF11, RNF19A, RRBP1, S1PR3, SEC22C, SERPINB2, SERPINB8, SIKE1, SIM1, SIRPD, TAOK1, TBC1D23, TEX15, TGFBRAP1, THBS4, TMEM64, TOP1MT, TRIM13, USP32, ZBTB16, ZNF326

Column: mmc4.xlsx-Table_S4-Unnamed_21
Genes (128): ABCA1, ACBD3, ACKR4, ADGRG5, AFTPH, ALKBH8, AMMECR1, ANGEL2, APBB1IP, ARHGAP10, ATAD5, ATP2C1, AVL9, BTRC, CAMSAP2, CASP7, CAST, CBX1, CCAR2, CCDC91, CCL23, CCR2, CD209, CFLAR, CILK1, COL4A1, CTSS, CYB561D2, DISC1, DSC2, DUSP3, EFCAB14, EIF2AK2, ELL2, ERMP1, FAM199X, FBXO4, FOXM1, GALC, GALNT4, GBP4, GBP5, GUF1, HMGN3, HMX2, HP, HPSE, HRH1, IGIP, IL1B, IRF9, ITGAM, KATNBL1, KCTD12, KIF3B, L3MBTL3, LEPROTL1, MALT1, MAPK1, METTL9, MICU1, MLC1, MMGT1, MNS1, MORC4, MT2A, MTX2, MYOZ1, NCEH1, NCF2, NEK1, NIPA1, NT5E, OPTN, ORAI3, PABIR2, PAM, PAQR8, PCMTD1, PERP, PIK3CG, PJA2, PKN2, PLEKHA4, PLS1, PLSCR1, PML, PPM1H, PPP1R14C, PPP1R26, PPP3R1, PRIMPOL, PTGFRN, PTPA, PTPRE, RAB28, RAB9B, RABGAP1, RFLNB, RGS18, RHEX, RNF14, RNF20, RRAGD, RUFY1, SAMD9L, SAMSN1, SERPINB6, SLAIN1, SLC16A10, SLC9A6, SMIM11, SNAPC5, SPIN4, STAMBPL1, STX11, SUCNR1, TAPBPL, TCEA2, THUMPD1, TJP2, UBE4B, UFSP2, USP47, VAPA, VCX, VPS13A, VRK1

Column: mmc4.xlsx-Table_S4-Unnamed_22
Genes (47): AAK1, AGFG1, ANKRD36B, ARRDC4, BICDL1, BMP2, BMP8B, BRCA1, BRMS1L, CCNE1, CDV3, CELF2, CWC25, E2F5, GPM6B, HACD3, HSPD1, INPP5A, ITPRIPL2, IVD, KCNN4, MARCKSL1, NETO2, NFAT5, NUS1, OMD, OTX1, P3H3, PTPRC, PXYLP1, RBBP8, RNF11, RNF19A, RPS26, SIKE1, SNX5, STMN3, TALDO1, TAOK1, TMEM145, TOP1MT, TRAPPC2, TRIM14, WWC1, WWOX, YTHDC1, ZNF280D

Column: mmc4.xlsx-Table_S4-Unnamed_23
Genes (183): ABCB4, ABCC10, ABHD17C, ABI2, ABRACL, ACAP1, ACKR4, ACOX2, ACP3, ACTR3, AFTPH, AP1AR, AP4E1, ARHGAP12, ARHGAP18, ARHGEF3, ARL13B, ARL6IP1, ARNT, ASAP2, ATL1, ATP1A1, ATP1B1, AUH, B3GNT5, BAMBI, BIVM, CAAP1, CALHM6, CAPG, CAPN2, CASP7, CAST, CBFB, CCL2, CCL20, CCNJ, CD209, CD36, CD83, CENPQ, CHORDC1, CHSY1, COL15A1, CSNK1G1, CYP1B1, DAB2, DCAF12, DNAJB14, DTX3L, EOMES, EPHB1, ETS1, F11R, FAM199X, FAR1, FBXO11, FCER1G, FGR, FSCN1, FTH1, FZD6, G3BP1, GCC1, GMFB, GMPR, H2AC8, HAT1, HBEGF, HDHD2, HLTF, HMGB3, HMOX1, HNRNPF, HP, HS2ST1, IL1B, IQGAP2, ITCH, JAZF1, KATNBL1, KDELR3, KIF21A, LGALS3, LSM6, MALT1, MAN1A1, MCOLN3, MFN1, MICU2, MMD, MOV10, MRAS, MSC, MTDH, MYOZ1, NAP1L1, NCEH1, NCF1, NCF2, NEDD4L, NKIRAS1, NLK, NMD3, NME8, NPM2, NR3C1, NT5E, NUF2, NXT2, P4HA1, PABIR2, PALLD, PANK1, PBK, PDCL3, PDP1, PERP, PHTF1, PI4K2B, PLA2G15, PLEKHA4, PLS1, PLSCR1, PPP2R1B, PPP3CA, PSPC1, PTGS1, PYROXD2, RAB6A, RAP2C, RBM47, RIPK3, RPS6KA3, SECISBP2, SFXN2, SGPP1, SKA2, SLC11A2, SLC25A20, SLC25A46, SLC2A1, SLC30A9, SLC35A4, SLC38A1, SLC38A12, SLC49A4, SLC7A7, SLFN12, SNAP23, SOAT1, SORT1, SP4, STAT5A, STYX, SUCLG2, SUCNR1, SWAP70, TAX1BP3, TCEA2, TERF1, TIMP2, TM2D3, TMEM144, TMEM63B, TMEM9B, TNFRSF10B, TOPBP1, TP53I3, TPD52, TRIM36, TSPAN6, UHMK1, USP47, UTP15, WLS, WWC3, ZBTB9, ZDHHC2, ZNF273, ZNF701, ZNF721, ZNF91

Column: mmc4.xlsx-Table_S4-Unnamed_24
Genes (102): AAK1, ABCF2, ADRB2, AHCTF1, AHNAK, ANG, ANKRD16, ANKRD55, ARRDC4, ARTN, BCL7C, BCLAF1, BCOR, BDP1, BMP2K, BRCA1, CCDC102B, CD38, CD82, CD84, CEPT1, CLBA1, CLEC12A, CNR1, COL23A1, CSPG5, CTRL, DCAF11, DEFB1, DENND1B, DGKG, DNAJC5B, EFHD1, ELF2, EVL, FOXP1, GABPB2, GFPT2, GNG7, HNRNPA1, HOXA6, HSPD1, IGSF6, IKZF1, ILRUN, INPP5A, IQCK, ITGB1BP1, ITPRIPL2, KCNJ2, KIAA1958, KLHL15, KLHL28, LRRC3, LRRC8A, MOK, MXD4, NFAT5, NR2C2, NUP37, NXPE3, P2RY6, PLAC8, PLEKHB2, PPFIBP1, PPP4R3A, RBAK, RBM12B, RGS20, RPAP2, RRBP1, S1PR3, SCAMP1, SCNN1D, SEC22C, SHISAL1, SIKE1, SIM1, SLC2A4RG, SLX4IP, SND1, SPRING1, SSR2, TAF13, TAOK1, TBC1D23, TGFBRAP1, THBS4, TLCD3B, TMEM64, TOP1MT, TRAPPC2, TRIM14, USP10, USP2, USP32, WHAMM, YTHDC1, ZKSCAN1, ZMYND10, ZNF548, ZRANB2

Column: mmc4.xlsx-Table_S4-Unnamed_25
Genes (133): ABCA1, ACP3, ACSL4, ADRB2, AFTPH, AKR1C3, ALOX5AP, AMY1B, ANKDD1A, ANKRD33, AP1AR, ARHGAP18, ARID5B, B4GALT1, BCL6, BMP4, BMPR2, CASP7, CCL2, CCL3L3, CD1D, CD209, CD36, CD53, CD68, CD83, CILK1, COL15A1, CORO1C, CROT, CSF1R, CSTA, CYBB, CYP1B1, DPYD, ELL2, EPAS1, EVI2A, FAM220A, FCGR1A, FTH1, GAS7, GBP5, GCLC, GLIPR1, GLIPR2, GOLT1B, GPNMB, HBEGF, HLX, HMOX1, HP, HS2ST1, HSD11B1, HYDIN, IGSF6, IL1B, IL1RN, JAZF1, KAT2B, KATNBL1, KCNMB1, KCTD9, LPAR1, LY86, MAFB, MALT1, ME1, MITF, MNS1, MSC, MYL9, MYOF, NFE2L2, NFYC, NKIRAS1, NME8, NMT2, NQO1, NR1D2, NT5E, OSGIN1, OTUD1, PALLD, PDE3B, PDE4D, PDE8A, PDP1, PIR, PITPNC1, PKIB, PLEKHO1, PPA2, PPARG, PRDM1, PTPRE, QSOX1, RAB31, RBM47, RECK, RFX8, RGS16, RPS6KB1, SDC2, SEMA3A, SEPTIN7, SETBP1, SH3BGRL2, SLA, SLC66A3, SMAD3, SORL1, STOX2, STX11, TAPT1, TBC1D2, TCFL5, THBD, TMEM135, UGDH, USP47, VAPA, VCL, VIM, VIT, VPS35L, VPS36, WRNIP1, WSB2, WWC3, WWP1, XYLT1, ZNF333

Column: mmc4.xlsx-Table_S4-Unnamed_26
Genes (85): AAK1, ACSL3, AGFG1, AHCTF1, AIDA, AKAP9, ANKRD36B, ANKRD46, ARMC10, ASB3, ATP13A3, ATP5MC1, BDP1, BRCA1, CAMK2B, CCDC137, CEBPE, CEPT1, CGAS, CLBA1, CLK3, CRCP, CTXN1, DEFA4, E2F5, ELF2, FOXP1, GALR2, H2AC6, H2BC11, H2BC5, H4C8, HACD3, HBS1L, HELB, HNRNPA1, HOXA6, IKBIP, ILRUN, IRAK1BP1, ITPRIPL2, IVD, KDELR3, KIAA1958, KLHL15, LBR, LRRC8A, LYG2, MBNL3, MEF2A, NFAT5, NR2C2, NUF2, NUP37, OMD, OTX1, PACSIN1, PAK2, PCNA, PPFIBP1, PPP4R3A, PRKAR1B, PTPRC, R3HDM2, RBBP8, RNF19A, SEC22C, SIKE1, SLC16A4, SLX4IP, SND1, SSR2, TAOK1, TBC1D23, TGFBRAP1, TGM3, TMEM107, TMEM64, TOP1MT, TRIM14, USP32, YTHDC1, ZKSCAN1, ZNF326, ZRANB2

Column: mmc4.xlsx-Table_S4-Unnamed_27
Genes (140): ACKR4, ACP3, ADA2, ADO, AFMID, AFTPH, ALKBH8, ALOX5, AMY1B, ANTXR1, AP3M1, ARHGAP18, ARHGDIA, ARID5B, ATF4, ATMIN, ATP6V0E1, AUH, BABAM2, BCL6, C11orf71, C4orf46, C6orf120, CALHM6, CCDC50, CCL2, CCR2, CD36, CDC42, CDKAL1, CDV3, CNN2, CSTF2T, CYB5R3, CYBB, CYP1B1, DMAC1, EOMES, EVI2A, FAHD1, FAR1, FLNA, FOXD1, FOXO1, FRY, FTH1, GADD45A, GALC, GAPT, GAS7, GNG7, H1-10, H1-2, H3C10, HMGN4, HMOX1, HS2ST1, IL1RN, ITGAL, ITGAM, JAZF1, LMBR1L, LPAR1, MAP2K2, ME1, MIEN1, MITF, MRPL42, MSC, NAPSA, NCALD, NFIC, NME8, NQO1, NUTF2, OSGIN1, PAK4, PCED1B, PERP, PHLPP1, PIR, PKIB, PLA2G4A, PLPP6, PLS1, PNKD, PRDM1, PREX1, PSMB9, PTP4A1, PYGL, QSOX1, RHBDD1, RHBDD2, RNF149, RPL13A, RPL14, RPS24, RPS29, SDHD, SEC62, SEMA3A, SERINC3, SERP1, SH3BGRL2, SLC35A4, SLC35F6, SLC38A1, SLC39A3, SLC45A4, SLITRK5, SMCO4, SMIM12, SMPDL3A, SNAP23, SPCS1, SRD5A3, ST6GAL1, STAU2, STRAP, STX6, SUMF2, SYT15, TAF7, TBC1D13, TCEAL8, TERF1, TES, TIPRL, TMEM214, TMX3, TNFSF9, TPD52L1, TSPYL5, TYW2, UBASH3B, USP47, VAPA, WASF2, ZBTB44
